Paper: PMC4878148 (part 1 of 2)
Gene lists read by software from the paper's tables and supplementary files (Rummagene). Names were converted to human gene symbols, whatever the organism studied; row order is not kept.

Column: NIHMS710492-supplement-supp_tables.xlsx-Supplementary_Table_5-Unnamed_2
Caption: 137 CRCs from liver metastases that were KRAS wild-type as determined by Sanger sequencing (**Supplementary Table 1**)
Genes (2264): A1CF AAR2 AARD AARS2 AASS ABCA10 ABCA5 ABCA6 ABCA8 ABCA9 ABCC10 ABCC11 ABCC12 ABCD1 ABCE1 ABHD12 ABHD13 ABHD15 ABHD16B ACOT8 ACOT9 ACSS1 ACSS2 ACTA2 ACTB ACTG1 ACTL10 ACTR5 ADA ADAM18 ADAM2 ADAM29 ADAM32 ADAM9 ADAMTS9 ADAP1 ADARB2 ADAT3 ADCK5 ADCY7 ADCY8 ADCYAP1 ADCYAP1R1 ADGRA2 ADGRB1 ADGRE1 ADGRF1 ADGRF4 ADGRF5 ADGRG2 ADGRG4 ADHFE1 ADIG ADNP ADPRHL1 ADRA1D ADRB3 ADRM1 AEBP1 AFF2 AFG3L2 AGBL1 AGO2 AGPAT5 AGR3 AHCY AIFM3 AJM1 AKAP10 AKAP11 AKAP14 AKAP3 AKT3 ALDH3A1 ALDOC ALG5 ALKAL1 ALYREF AMD1 AMDHD2 AMELY AMER2 AMZ1 ANAPC10 ANAPC11 ANGPT1 ANGPT2 ANK1 ANKDD1B ANKRD10 ANKRD13B ANKRD22 ANKRD30B ANKRD46 ANKRD60 ANKRD7 ANKRD9 ANO1 ANTKMT ANXA13 ANXA2R ANXA3 AP1S2 AP3M2 AP5Z1 APCDD1L APMAP APOBEC2 APOBEC3B APOO APOOL ARAF ARC ARFGAP1 ARFGEF1 ARFGEF2 ARFRP1 ARHGAP10 ARHGAP11B ARHGAP23 ARHGAP39 ARHGAP4 ARHGAP40 ARHGAP5 ARHGDIA ARHGEF10 ARHGEF6 ARHGEF7 ARL16 ARL5C ARMC1 ARMCX6 ASAP1 ASCL2 ASH2L ASIP ASPH ASXL1 ASZ1 ATAD1 ATAD2 ATAD3B ATAD3C ATP11C ATP2B3 ATP5F1E ATP6AP1 ATP6V0B ATP6V0D2 ATP6V1C1 ATP6V1H ATP8A2 ATP9A ATRX ATXN7 ATXN7L1 AURKA AVP AVPR2 AXIN2 AZIN1 B3GNT6 B4GALNT4 B4GALT2 B4GALT5 BAALC BAG4 BAHCC1 BANF2 BCAP31 BCAS1 BCAS4 BCL11A BCL2L1 BCLAF3 BCORL1 BCR BEND2 BFSP1 BGN BHLHE22 BHLHE23 BICRAL BIRC7 BIVM BLCAP BLZF1 BMP7 BORA BPI BPIFA1 BPIFA2 BPIFA3 BPIFB1 BPIFB2 BPIFB3 BPIFB4 BPIFB6 BRAT1 BRCA2 BRCC3 BRD7 BRF2 BRICD5 BRS3 BTBD9 BTC BTG1 BYSL C16orf54 C16orf78 C17orf78 C1GALT1C1 C1QTNF8 C1QTNF9 C1orf210 C1orf87 C20orf144 C20orf173 C20orf204 C22orf15 C3orf49 C4orf33 C4orf51 C5orf34 C6orf132 C6orf141 C8orf33 C8orf34 C8orf74 C8orf76 C8orf82 CA1 CA2 CA3 CA8 CAAP1 CABIN1 CABLES2 CACNA1A CACNA2D1 CACNB1 CALB1 CAMK2B CAMK2N2 CAND2 CANT1 CAPN11 CAPN15 CAPZA2 CARD11 CARS2 CASC3 CASKIN1 CASS4 CATSPER2 CAV1 CAV2 CAVIN1 CBARP CBFA2T2 CBLL2 CBLN1 CBLN4 CBX3 CBY2 CCDC116 CCDC120 CCDC122 CCDC124 CCDC137 CCDC152 CCDC154 CCDC169 CCDC181 CCDC24 CCDC30 CCDC71L CCL28 CCM2L CCN4 CCN5 CCND1 CCND2 CCND3 CCNE2 CCNQ CCR7 CCT5 CD209 CD24 CD2AP CD36 CD40 CD40LG CD93 CD99L2 CDADC1 CDC16 CDC20 CDC42BPB CDC5L CDC6 CDH17 CDH22 CDH26 CDH4 CDK12 CDK16 CDK5R1 CDK5RAP1 CDK8 CDKL2 CDKL5 CDRT15L2 CDX2 CEBPB CEBPD CEMP1 CENPI CENPQ CEP15 CEP192 CEP250 CEP44 CEP76 CERT1 CETN1 CETN2 CFAP144 CFAP418 CFAP57 CFAP61 CFD CFHR3 CFP CFTR CH25H CHCHD10 CHCHD7 CHD6 CHIC1 CHL1 CHLSN CHMP4B CHMP4C CHRAC1 CHRM3 CHRNA4 CHRNA6 CHRNB3 CHST12 CHST7 CIBAR1 CIDEA CILP2 CIMIP1 CISD3 CITED4 CKAP2 CLDN3 CLDN5 CLEC4G CLEC4M CLIC5 CLIP2 CLN8 CLUL1 CLXN CLYBL CMC4 CNBD1 CNBD2 CNEP1R1 CNGA2 CNGB3 CNKSR2 CNNM1 CNPY3 CNTN3 CNTN4 CNTN6 COG3 COG6 COL14A1 COL20A1 COL21A1 COL22A1 COL4A1 COL4A2 COL9A3 COLEC10 COLEC12 COMMD5 COMMD7 COPS5 COX18 COX19 COX4I2 COX6C CPA6 CPAP CPB2 CPED1 CPNE1 CPNE3 CPSF1 CRACR2A CRH CRHR2 CRIP3 CRISP1 CRISP2 CRISP3 CRISPLD1 CRK CRNKL1 CRTAC1 CRTC1 CRYL1 CSE1L CSF3 CSMD1 CSMD3 CSPP1 CST1 CST11 CST2 CST3 CST4 CST5 CST7 CST8 CST9 CST9L CSTF1 CSTF2T CSTL1 CTAG2 CTCFL CTHRC1 CTNNBL1 CTPS1 CTPS2 CTSA CTSZ CTTN CTTNBP2 CTU1 CUL4A CUL7 CUL9 CWC22 CWC25 CXCL1 CXCL10 CXCL2 CXCL3 CXCL5 CXCL6 CXCL8 CXorf66 CYC1 CYLD CYP11B1 CYP11B2 CYP24A1 CYP2D6 CYP2J2 CYP2W1 CYP39A1 CYP4B1 CYP7B1 CYRIB CYTH3 DAAM2 DAB1 DAGLB DBNL DCAF12L1 DCAF12L2 DCAF13 DCAF4L2 DCSTAMP DDHD2 DDX27 DDX3Y DDX52 DDX53 DECR1 DEFA4 DEFA5 DEFA6 DEFB1 DEFB113 DEFB114 DEFB115 DEFB116 DEFB118 DEFB119 DEFB121 DEFB123 DEFB124 DENND3 DEPTOR DERL1 DERL3 DGAT1 DGKH DHFR DHRS7B DHX35 DIAPH3 DIDO1 DIP2C DIS3 DKC1 DKK4 DLEU7 DLGAP2 DLGAP4 DLK2 DMAP1 DNAAF11 DNAAF5 DNAAF6 DNAH8 DNAJA2 DNAJC15 DNAJC2 DNAJC3 DNAJC5 DNAJC5B DNASE1L1 DNASE1L2 DNMT3B DNPH1 DNTTIP1 DOCK9 DOK3 DOK5 DPH2 DPM1 DPY19L4 DPYS DRC5 DRD4 DSCC1 DSN1 DST DSTN DUSP14 DUSP15 DUSP21 DUSP26 DUSP9 DYNLRB1 DYRK4 DZANK1 E2F1 E2F5 E4F1 EBAG9 EBNA1BP2 EDEM2 EDN2 EDN3 EDNRA EEF1A2 EEF1AKMT1 EEF1D EFCAB10 EFCAB8 EFNA2 EFR3A EGFR EIF1AY EIF2S3 EIF3B EIF3E EIF3H EIF4E3 EIF4EBP1 EIF6 ELAC1 ELF1 ELF4 ELFN1 ELK1 ELMO2 ELOC ELOVL1 EMB EMC2 EMD EME2 EMILIN3 EN2 ENC1 ENOSF1 ENOX1 ENPP2 ENPP4 ENPP5 ENTPD4 ENTPD6 ENY2 EPB41L1 EPG5 EPGN EPHB3 EPN2 EPOP EPPIN EPPK1 EPSTI1 ERBB2 ERCC5 EREG ERGIC3 ERI1 ERI3 ERICH1 ERICH6B ERLIN2 ESD ESF1 ESRP1 ESX1 EVX1 EXO5 EXOSC4 EXOSC8 EXT1 EYA1 EYA2 F7 F8 F9 FAAP100 FABP12 FABP4 FABP9 FADD FAIM FAM110A FAM124A FAM135B FAM209A FAM209B FAM20A FAM20C FAM216B FAM217B FAM3A FAM3C FAM47A FAM47B FAM50A FAM53A FAM91A1 FAS FASTKD4 FATE1 FBXL16 FBXL18 FBXL19 FBXL20 FBXL3 FBXL6 FBXO25 FBXO32 FBXO43 FBXO46 FBXO47 FBXO8 FBXW10B FER1L6 FERD3L FERRY3 FEZF1 FGF13 FGF19 FGF22 FGF23 FGF3 FGF4 FGF6 FGFR1 FGFR3 FGGY FHL1 FITM2 FKBP8 FLNA FLRT3 FLT1 FLT3 FLYWCH2 FMN2 FMR1 FMR1NB FNDC11 FNDC3A FNTA FOXA1 FOXA2 FOXG1 FOXH1 FOXJ3 FOXK1 FOXL2 FOXN1 FOXO6 FOXP2 FOXP4 FOXQ1 FOXS1 FREM2 FREM3 FRS3 FSCN1 FSCN2 FUNDC2 FZD10 FZD6 G3BP2 G6PD GAB1 GAB3 GABRA3 GABRE GABRQ GALNT7 GALNT8 GAS6 GATA5 GBE1 GCK GCNT7 GDAP1 GDAP1L1 GDF5 GDF6 GDI1 GEM GET4 GFM2 GFRA4 GFRAL GFUS GGACT GGH GGT1 GGT5 GGT7 GHR GHRH GHRHR GID8 GINS1 GINS4 GIT1 GJA3 GJB1 GJB2 GJB6 GJD3 GLO1 GLP1R GLRA3 GLYATL3 GMEB2 GML GNA12 GNAS GNAZ GNMT GOLGA7B GOT1 GOT1L1 GPAA1 GPALPP1 GPC3 GPER1 GPIHBP1 GPKOW GPR101 GPR12 GPR146 GPR173 GPR179 GPR18 GPR180 GPR183 GPR20 GPR22 GPR25 GPR34 GPR50 GPR82 GPT GPT2 GPX7 GRB7 GREM2 GRHL2 GRID2IP GRINA GRK1 GRSF1 GRTP1 GSDMA GSDMB GSDMC GSDMD GSS GSTM1 GSTT1 GSX1 GTF2F2 GTF3A GTPBP2 GTPBP4 GTSF1L GUCA1A GUCA1B GUCA2A GUCD1 GYPA GYPE GZF1 H2BW2 H3C13 HAND2 HAS2 HAUS7 HBM HBQ1 HCFC1 HCK HDIP1 HEATR3 HEXB HEY1 HFE HGF HGS HGSNAT HHIP HHLA1 HIC2 HIVEP3 HLA-DRB5 HM13 HMG20A HMGB2 HMGCR HMGCS1 HNF1B HNF4A HNF4G HOOK1 HOOK3 HOXA1 HOXA10 HOXA11 HOXA13 HOXA3 HOXA4 HOXA5 HOXA6 HOXA7 HOXA9 HOXC4 HOXC5 HOXC6 HOXD10 HPGD HRAS HRH3 HS3ST3A1 HS3ST6 HS6ST2 HSF1 HSFX2 HSP90AB1 HSPB6 HSPH1 HTATSF1 HTRA4 HYI ID1 IDH3G IDI1 IDI2 IDO1 IDO2 IDS IER2 IER5L IFIT1 IFIT1B IFIT2 IFIT3 IFIT5 IFT52 IFT74 IFT88 IGFBP4 IGHMBP2 IGLL1 IKBKB IKBKG IKZF3 IL15 IL17D IL17F IL5RA IL7 IMPA1 ING1 ING3 INMT INPP4B INPP5K INSM1 INTS1 INTS15 INTS6 INTS6L INTS8 IPO13 IPO5 IQCE IQSEC1 IRAK1 IRF2 IRS2 ISL1 ITCH ITFG1 JADE1 JPH1 JPH2 JRK JUN JUND KAT6A KATNAL1 KBTBD11 KBTBD8 KCNA1 KCNA5 KCNA6 KCNB1 KCNB2 KCND2 KCNG1 KCNJ12 KCNJ9 KCNK12 KCNK15 KCNK16 KCNK17 KCNK5 KCNK9 KCNQ2 KCNQ3 KCNQ4 KCNRG KCNS1 KCNS2 KCNV1 KCTD12 KCTD4 KDM4A KDM5D KHDRBS3 KIAA1210 KIAA1755 KIF16B KIF3B KIF6 KIFC2 KIR2DL4 KIR3DL1 KIZ KLC4 KLF10 KLHDC3 KLHL15 KLHL22 KLHL26 KLHL38 KPNA3 KREMEN2 KRIT1 KRT10 KRT12 KRT20 KRT222 KRT23 KRT24 KRT25 KRT26 KRT27 KRT28 KRT31 KRT33A KRT33B KRT34 KRT39 KRT40 KRTAP1-1 KRTAP1-3 KRTAP1-5 KRTAP16-1 KRTAP17-1 KRTAP2-1 KRTAP3-1 KRTAP3-2 KRTAP3-3 KRTAP4-1 KRTAP4-11 KRTAP4-12 KRTAP4-2 KRTAP4-3 KRTAP4-4 KRTAP4-5 KRTAP4-6 KRTAP4-8 KRTAP4-9 KRTAP9-3 KRTAP9-7 KRTAP9-9 L1CAM L3MBTL1 LACC1 LACTB2 LAGE3 LAMA5 LAMP1 LAPTM4B LAPTM5 LARP1B LARP4B LASP1 LATS2 LBP LDLRAD4 LDOC1 LETM1 LETM2 LFNG LGALS3BP LGSN LIG4 LIME1 LIPA LIPF LIPJ LIPK LIPM LIPN LKAAEAR1 LMBRD2 LMO7 LMTK1 LNX2 LONP2 LPAR6 LPIN3 LRATD2 LRFN2 LRRC14 LRRC19 LRRC24 LRRC26 LRRC63 LRRC69 LRRC73 LRRC75B LRRC8E LRRCC1 LRRD1 LRTM3 LSM1 LSM14B LSM6 LTO1 LY6D LY6E LY6H LY6K LY96 LYNX1 LYPD2 LYPLA1 LYZL1 LZTR1 MAD1L1 MAD2L1BP MAF1 MAFA MAFB MAFG MAFK MAGEA1 MAGEA10 MAGEA11 MAGEA12 MAGEA3 MAGEA4 MAGEA6 MAGEA8 MAGEB5 MAGEB6 MAGEC1 MAGEC2 MAGEC3 MAL2 MAMLD1 MANBAL MAP1LC3A MAP2K3 MAP2K4 MAP2K7 MAP3K15 MAP7D2 MAP7D3 MAPK15 MAPRE1 MATN1 MATN2 MATN4 MBLAC1 MBNL2 MBTPS2 MC2R MC3R MC5R MCF2 MCM3 MCMDC2 MCPH1 MDFI MDFIC ME2 MEA1 MECP2 MED1 MED20 MED24 MED30 MED8 MEP1A MET MEX3C MEX3D MFHAS1 MGAT1 MGME1 MICALL2 MICU2 MIEN1 MIF MIMS1 MIMS2 MINDY4 MIPEP MIPOL1 MKRN2 MLLT6 MLNR MMAA MMD2 MMGT1 MMP11 MMP16 MMP24 MMP9 MMUT MOCS1 MOCS3 MOSPD1 MPHOSPH8 MPP1 MPP7 MRGBP MRGPRD MRGPRF MRI1 MRM2 MRO MROH1 MROH6 MROH8 MRPL13 MRPL14 MRPL15 MRPL2 MRPL21 MRPL45 MRPL57 MRPS10 MRPS18A MRPS28 MRPS31 MSC MSL1 MSRA MT1E MTBP MTCL2 MTCP1 MTERF3 MTFR1 MTG2 MTHFD2L MTIF3 MTM1 MTMR1 MTMR6 MTRF1 MTSS1 MUC17 MXD3 MYADML2 MYBL1 MYBL2 MYC MYCBP2 MYEOV MYH1 MYH13 MYH4 MYH7B MYH8 MYL9 MYLK2 MYLK3 MYO16 MYO1C MYOCD MYOM2 MYPOP MYSM1 MYT1 MZT1 N4BP1 N4BP2L1 N4BP2L2 NAA10 NAA16 NAA20 NAA38 NAAA NACC1 NALCN NAMPT NANOS1 NANP NAPB NAPRT NATD1 NAXD NBN NCALD NCBP2L NCOA2 NCOA3 NCOA5 NCOA6 NCR2 NDRG1 NDRG3 NDUFA1 NDUFA9 NDUFAF6 NDUFB9 NECAB1 NECAB3 NEFL NEK3 NEK5 NELFCD NETO2 NEURL2 NEUROD2 NFATC2 NFIA NFKBIE NFS1 NFYA NFYC NHLRC3 NHS NINL NIPAL2 NKAIN3 NKAIN4 NKD1 NKX2-2 NKX2-3 NKX2-4 NKX2-6 NKX6-2 NKX6-3 NLGN4Y NNAT NNT NOAZFP NOD2 NOG NOL4L NOTUM NPB NPBWR1 NPBWR2 NPEPL1 NPW NR1D1 NRBP2 NRTN NSD3 NSDHL NSMAF NSMCE2 NTAQ1 NTSR1 NUDCD1 NUDT1 NUP58 NXT1 NYX OARD1 OBI1 OC90 OCSTAMP ODAPH ODF1 OGFR OMA1 OPLAH OPN5 OPRL1 OR4C11 OR4P4 OR4S2 OR51A2 OR5P2 ORC1 ORC6 ORMDL3 OSBPL2 OSER1 OSGIN2 OSR2 OTOR OTUD4 OTUD6A OTUD6B OVOL2 OXR1 P2RX6 P4HB PABIR2 PABIR3 PABPC1 PABPC1L PAG1 PAGE3 PAIP1 PAN3 PANK1 PAPSS2 PAQR8 PARD6B PARM1 PARP10 PARP11 PARP4 PARP8 PASD1 PAX1 PCCA PCDH17 PCDH8 PCDHA10 PCDHA8 PCGF2 PCIF1 PCK1 PCMTD1 PCMTD2 PCSK1N PCSK2 PCYT1B PCYT2 PDE6G PDE7A PDGFA PDHA1 PDK3 PDP1 PDRG1 PDS5B PDX1 PDZD4 PEDS1-UBE2V1 PET117 PEX2 PEX39 PEX6 PF4 PF4V1 PFDN4 PFN3 PGAM2 PGAP3 PGAP6 PGC PGK2 PGP PGRMC1 PGRMC2 PHACTR3 PHEX PHF11 PHF20 PHF20L1 PHF3 PHF6 PHKA2 PHKB PHLDA2 PHTF2 PI15 PI3 PIBF1 PIGS PIGT PIGU PIK3CA PIK3CB PIP PIP4K2B PIP4P2 PITPNA PKHD1L1 PKIA PKIG PKP3 PLA2G7 PLAA PLAC1 PLAGL2 PLCG1 PLEC PLEKHA2 PLPBP PLPP5 PLTP PLXDC1 PLXNA3 PLXNB3 PMEPA1 PMP2 PMS1 PNCK PNMA3 PNMA5 PNMT PNPLA4 POC5 POFUT1 POLA1 POLB POLH POLK POLM POLR1C POLR1D POLR2K POLR3F POLR3G POM121L12 POMP POP1 PORCN POSTN POTEA POU3F1 POU4F1 POU4F2 PPBP PPDPF PPDPFL PPEF1 PPEF2 PPFIA1 PPIL2 PPIL3 PPM1F PPP1R16A PPP1R16B PPP1R1B PPP1R27 PPP1R3B PPP1R3D PPP1R42 PPP2R5D PQBP1 PRAP1 PRDM14 PRDX4 PRELID3A PRELID3B PREX1 PREX2 PRICKLE2 PRICKLE4 PRKAR1A PRKAR1B PRKDC PRMT8 PRMT9 PROCA1 PROCR PROSER1 PRPF6 PRPH2 PRR15 PRR18 PRR23A PRR23B PRR7 PRRG3 PRSS33 PRSS55 PSCA PSIP1 PSMA7 PSMB3 PSMD3 PSMD6 PSMG2 PSMG3 PSPC1 PSTPIP1 PTBP2 PTCHD1 PTCHD4 PTCRA PTDSS1 PTEN PTGIS PTK6 PTK7 PTP4A1 PTP4A3 PTPN1 PTPN2 PTPRD PTPRF PTPRT PTPRZ1 PTX4 PUF60 PURA PURB PXMP4 PYCR1 PYCR3 PYGB QPRT R3HCC1L R3HDML RAB11FIP1 RAB20 RAB22A RAB23 RAB2A RAB36 RAB39B RAB5IF RAD21 RAD51AP1 RAD54B RADIL RAE1 RAF1 RAI2 RALGAPA2 RALGAPB RALY RALYL RAMP3 RAPGEFL1 RARA RASL11A RB1 RB1CC1 RBBP7 RBBP8NL RBIS RBL1 RBM10 RBM12B RBM26 RBM3 RBM38 RBM39 RBPJL RCAN2 RDH10 RECQL4 REM1 RENBP REPS2 RGL4 RGS19 RGS22 RHAG RHD RHEB RHPN1 RIDA RIIAD1 RIMKLA RIMS2 RIMS4 RINT1 RIOK3 RIPK2 RIPOR3 RMC1 RMDN1 RNASEH2B RNF112 RNF113B RNF114 RNF139 RNF150 RNF17 RNF170 RNF19A RNF220 RNF6 RNH1 RNLS RNMT ROBO2 ROMO1 RP1 RP1L1 RPL10 RPL15 RPL21 RPL30 RPL39 RPL7 RPL7L1 RPL8 RPN2 RPRD1B RPRML RPS20 RPS21 RPS4Y1 RPS4Y2 RPS6KA3 RRBP1 RRM2B RRP36 RRS1 RS1 RSPH14 RSPH9 RSPO2 RTEL1 RTF2 RTL8A RTL8B RUNX2 RXFP2 S100G S1PR5 SACK1A SACK1C SACK1D SACK1H SACS SAGE1 SALL1 SALL4 SAMD10 SAMD12 SAMD9 SAMHD1 SAP30 SARM1 SASH3 SAT1 SATL1 SAYSD1 SBSPON SCAND1 SCEL SCLT1 SCMH1 SCML1 SCML2 SCP2D1 SCRG1 SCRIB SCRT1 SCRT2 SDAD1 SDC2 SDC3 SDC4 SDCBP SDF2L1 SDR16C5 SEC23B SEC61G SEH1L SELENOP SEMA3C SEMG1 SEMG2 SEPTIN14 SERINC3 SERP2 SETDB2 SEZ6L2 SFRP1 SGCG SGK2 SGK3 SGO2 SGSM1 SH3KBP1 SHANK2 SHARPIN SHCBP1 SHISA2 SHISA6 SIAH1 SIGLEC14 SIGLEC15 SIRT7 SIX3 SLA SLA2 SLC10A3 SLC10A5 SLC10A7 SLC12A5 SLC13A2 SLC13A3 SLC14A1 SLC14A2 SLC16A12 SLC17A9 SLC20A2 SLC22A7 SLC25A10 SLC25A26 SLC25A27 SLC25A30 SLC25A32 SLC25A37 SLC26A4 SLC26A7 SLC29A1 SLC29A4 SLC2A10 SLC2A11 SLC2A4RG SLC30A8 SLC32A1 SLC33A2 SLC35B2 SLC35D3 SLC35D4 SLC35H1 SLC38A10 SLC39A4 SLC45A4 SLC46A1 SLC46A3 SLC52A2 SLC7A13 SLC7A4 SLC9A6 SLC9A8 SLC9C2 SLCO4A1 SLITRK2 SLITRK4 SLITRK6 SLPI SLURP1 SMAD1 SMAD3 SMAD4 SMARCA1 SMARCA4 SMARCA5 SMARCE1 SMIM10 SMIM19 SMPX SNAI1 SNRPB2 SNRPD3 SNTA1 SNTB1 SNTG1 SNTN SNX16 SNX20 SNX21 SNX31 SNX5 SNX8 SOCS7 SOHLH2 SOWAHD SOX1 SOX12 SOX17 SOX18 SOX21 SOX3 SOX7 SOX8 SP8 SPAG1 SPAG11B SPAG4 SPANXN1 SPANXN3 SPANXN4 SPART SPATA2 SPATA25 SPATC1 SPATS1 SPECC1 SPIN3 SPINT2 SPINT3 SPINT4 SPIRE1 SPMAP1 SPO11 SPSB3 SQLE SRC SRCIN1 SRF SRFBP1 SRMS SRPK3 SRSF6 SRY SS18L1 SSC4D SSR4 SST SSTR4 SSTR5 ST18 ST3GAL1 ST3GAL3 ST7 STAC2 STAG2 STAMBPL1 STAR STARD3 STAU1 STAU2 STK3 STK4 STMN2 STMN3 STX10 STX16 SUB1 SUCLA2 SUCLG2 SUGT1 SULF1 SULF2 SUN5 SUPT20H SUPT3H SUPT4H1 SUSD2 SVBP SYAP1 SYBU SYCP2 SYNDIG1 SYNPR SYNRG SYS1 SZT2 TACC1 TACC3 TACSTD2 TADA2A TAF2 TAF4 TAF8 TAF9B TAFA1 TAS2R39 TAS2R43 TATDN1 TBC1D25 TBC1D26 TBC1D31 TBCC TBL1Y TCAP TCEA1 TCEA2 TCEAL5 TCEAL7 TCEAL9 TCF24 TCFL5 TCIM TDRD3 TDRD6 TDRP TEAD4 TEKT3 TENT4B TES TEX26 TEX29 TEX30 TFAP2B TFAP2C TFAP2D TFEB TFEC TG TGDS TGIF2 TGIF2LY TGM2 TGS1 THAP1 THAP5 THAP7 THBD THEM6 THOC1 THOC2 THOC7 THRA THRSP THSD1 TIGAR TIGD5 TIMP1 TJAP1 TKTL1 TLDC2 TM2D1 TM2D2 TM9SF2 TM9SF4 TMEM11 TMEM129 TMEM151B TMEM184A TMEM184C TMEM187 TMEM250 TMEM267 TMEM40 TMEM47 TMEM53 TMEM63B TMEM64 TMEM65 TMEM67 TMEM68 TMEM71 TMEM74 TMF1 TMSB4X TMSB4Y TNFRSF11B TNFRSF19 TNFRSF21 TNFSF11 TNKS TNNC2 TNRC18 TNS4 TOMM34 TOMM6 TONSL TOP1 TOP1MT TOP2A TOP3B TOR4A TOX2 TOX3 TP53I13 TP53INP1 TP53INP2 TP53RK TP53TG5 TPCN2 TPD52 TPD52L2 TPP2 TPX2 TRAM1 TRAPPC9 TREM1 TREM2 TREML1 TREML2 TREML4 TRERF1 TREX2 TRIB1 TRIL TRIM13 TRIM16 TRIM27 TRIM55 TRIM56 TRIQK TRIR TRMT6 TRPA1 TRPC4 TRPC4AP TRPS1 TSHZ2 TSNARE1 TSPAN10 TSPAN12 TSPAN3 TSPAN6 TSPAN9 TSPO2 TSPOAP1 TSPYL5 TSSK6 TTBK1 TTC29 TTI1 TTLL9 TTPA TTPAL TTYH3 TUBA1B TUBA3C TUBB1 TUBGCP3 TULP3 TWIST1 TXLNG TXNDC2 TYMS TYW2 UBA1 UBA3 UBE2A UBE2C UBE2NL UBE2V2 UBE2W UBL3 UBL4A UBQLN2 UBR2 UBR5 UBXN2B UCHL3 UCKL1 UGGT2 UGT2B17 ULK2 UNC119 UNC5CL UNCX UNKL UQCC1 UQCRB URAD USO1 USP11 USP12 USP14 USP22 USP38 USP42 USP49 USP9Y USPL1 UTP14C UTP23 UTY VAPA VAPB VBP1 VCPIP1 VDAC3 VEGFA VGF VGLL1 VGLL4 VIRMA VMA21 VPREB1 VPREB3 VPS13B VPS28 VPS35 VPS36 VSTM2A VSTM2L VSX1 VWA8 VXN WASF3 WASHC5 WBP4 WDR13 WDR37 WDR97 WFDC10A WFDC10B WFDC11 WFDC12 WFDC13 WFDC2 WFDC3 WFDC5 WFDC8 WFDC9 WFIKKN1 WIPF2 WIPI2 WNT16 WNT2 WWOX WWP1 XIAP XKR5 XKR7 XKR9 XPO4 XPO5 XRN2 YDJC YES1 YIPF3 YJU2B YTHDF1 YWHAB YY2 ZAN ZBED5 ZBP1 ZBTB10 ZBTB26 ZBTB35 ZBTB46 ZC2HC1A ZC3H13 ZC3H3 ZCCHC13 ZDHHC20 ZFAND1 ZFAND2A ZFAT ZFHX4 ZFP41 ZFP64 ZFP92 ZFPM2 ZFTRAF1 ZFX ZFY ZFYVE26 ZGPAT ZHX1 ZHX2 ZHX3 ZIC2 ZIC3 ZIC5 ZMAT1 ZMAT4 ZMIZ2 ZMYM2 ZMYM5 ZMYND12 ZMYND8 ZNF16 ZNF18 ZNF182 ZNF185 ZNF205 ZNF217 ZNF248 ZNF250 ZNF251 ZNF275 ZNF280C ZNF286A ZNF311 ZNF318 ZNF334 ZNF335 ZNF337 ZNF34 ZNF341 ZNF423 ZNF449 ZNF511 ZNF512B ZNF517 ZNF519 ZNF572 ZNF579 ZNF596 ZNF598 ZNF623 ZNF668 ZNF684 ZNF691 ZNF696 ZNF7 ZNF703 ZNF704 ZNF706 ZNF707 ZNF75D ZNF775 ZNF827 ZNF831 ZNFX1 ZPBP2 ZSCAN10 ZSWIM1 ZSWIM3

Column: NIHMS710492-supplement-supp_tables.xlsx-Supplementary_Table_5-Unnamed_4
Caption: 137 CRCs from liver metastases that were KRAS wild-type as determined by Sanger sequencing (**Supplementary Table 1**)
Genes (2176): A1CF AAR2 AARD AARS2 AASS ABCA10 ABCA5 ABCA6 ABCA8 ABCA9 ABCC10 ABCC11 ABCC12 ABCD1 ABCE1 ABHD12 ABHD13 ABHD15 ABHD16B ACOT8 ACOT9 ACSS1 ACSS2 ACTA2 ACTB ACTG1 ACTR5 ADA ADAM18 ADAM2 ADAM29 ADAM32 ADAM9 ADAMTS9 ADAP1 ADARB2 ADAT3 ADCK5 ADCY7 ADCY8 ADCYAP1 ADCYAP1R1 ADGRA2 ADGRB1 ADGRE1 ADGRF1 ADGRF4 ADGRF5 ADGRG2 ADGRG4 ADHFE1 ADIG ADNP ADPRHL1 ADRA1D ADRB3 ADRM1 AEBP1 AFF2 AFG3L2 AGO2 AGPAT5 AGR3 AHCY AIFM3 AKAP10 AKAP11 AKAP14 AKAP3 AKT3 ALDH3A1 ALDOC ALG5 ALKAL1 ALYREF AMD1 AMDHD2 AMELY AMER2 AMZ1 ANAPC10 ANAPC11 ANGPT1 ANGPT2 ANK1 ANKDD1B ANKRD10 ANKRD13B ANKRD22 ANKRD30B ANKRD46 ANKRD60 ANKRD7 ANKRD9 ANO1 ANTKMT ANXA13 ANXA2R ANXA3 AP1S2 AP3M2 APCDD1L APMAP APOBEC2 APOBEC3B APOO APOOL ARAF ARC ARFGAP1 ARFGEF1 ARFGEF2 ARFRP1 ARHGAP10 ARHGAP39 ARHGAP4 ARHGAP40 ARHGAP5 ARHGDIA ARHGEF10 ARHGEF6 ARHGEF7 ARL16 ARL5C ARMC1 ARMCX6 ASAP1 ASCL2 ASH2L ASIP ASPH ASXL1 ASZ1 ATAD1 ATAD2 ATAD3B ATAD3C ATP11C ATP2B3 ATP5F1E ATP6AP1 ATP6V0B ATP6V0D2 ATP6V1C1 ATP6V1H ATP8A2 ATP9A ATRX ATXN7 ATXN7L1 AURKA AVP AVPR2 AXIN2 AZIN1 B3GNT6 B4GALNT4 B4GALT2 B4GALT5 BAALC BAG4 BANF2 BCAP31 BCAS1 BCAS4 BCL11A BCL2L1 BCLAF3 BCORL1 BCR BEND2 BFSP1 BGN BHLHE22 BHLHE23 BICRAL BIRC7 BIVM BLCAP BLZF1 BMP7 BORA BPI BPIFA1 BPIFA2 BPIFA3 BPIFB1 BPIFB2 BPIFB3 BPIFB4 BPIFB6 BRAT1 BRCA2 BRCC3 BRD7 BRF2 BRICD5 BRS3 BTBD9 BTC BTG1 BYSL C16orf54 C16orf78 C1GALT1C1 C1QTNF8 C1orf87 C20orf144 C20orf173 C20orf203 C20orf204 C22orf15 C3orf49 C4orf33 C5orf34 C5orf63 C6orf132 C6orf141 C8orf33 C8orf34 C8orf74 C8orf76 C8orf82 CA1 CA2 CA3 CA8 CAAP1 CABIN1 CABLES2 CACNA1A CACNA2D1 CACNB1 CALB1 CAMK2B CAMK2N2 CAND2 CANT1 CAPN11 CAPN15 CAPZA2 CARD11 CARS2 CASC3 CASKIN1 CASS4 CATSPER2 CAV1 CAV2 CAVIN1 CBARP CBFA2T2 CBLL2 CBLN1 CBLN4 CBX3 CBY2 CCDC116 CCDC120 CCDC122 CCDC124 CCDC137 CCDC152 CCDC154 CCDC181 CCDC24 CCDC30 CCL28 CCM2L CCN3 CCN4 CCN5 CCND1 CCND2 CCND3 CCNE2 CCR7 CCT5 CD209 CD2AP CD36 CD40 CD40LG CD93 CD99L2 CDADC1 CDC16 CDC20 CDC5L CDC6 CDH17 CDH22 CDH26 CDH4 CDK12 CDK16 CDK5R1 CDK5RAP1 CDK8 CDKL2 CDKL5 CDRT15L2 CDX2 CEBPB CEBPD CEMP1 CENPI CENPQ CEP131 CEP15 CEP192 CEP250 CEP44 CEP76 CERT1 CETN1 CETN2 CFAP144 CFAP418 CFAP61 CFD CFHR3 CFP CFTR CH25H CHD6 CHIC1 CHL1 CHLSN CHMP4B CHMP4C CHRAC1 CHRM3 CHRNA4 CHRNA6 CHRNB3 CHST12 CHST7 CIBAR1 CIDEA CILP2 CIMIP1 CITED4 CKAP2 CLDN3 CLDN5 CLEC4G CLEC4M CLIC5 CLIP2 CLN8 CLUL1 CLXN CLYBL CMC4 CNBD1 CNBD2 CNEP1R1 CNGA2 CNGB3 CNKSR2 CNNM1 CNPY3 CNTN3 CNTN4 CNTN6 COG3 COG6 COL14A1 COL20A1 COL21A1 COL22A1 COL4A1 COL4A2 COL9A3 COLEC10 COLEC12 COMMD5 COMMD7 COPS5 COX18 COX4I2 COX6C CPA6 CPAP CPB2 CPED1 CPNE1 CPNE3 CPQ CPSF1 CRACR2A CRH CRHR2 CRIP3 CRISP1 CRISP2 CRISP3 CRISPLD1 CRK CRNKL1 CRTAC1 CRTC1 CRYL1 CSE1L CSF3 CSMD1 CSPP1 CST1 CST11 CST2 CST3 CST4 CST5 CST7 CST8 CST9 CST9L CSTF1 CSTF2T CSTL1 CTAG2 CTCFL CTHRC1 CTNNBL1 CTPS1 CTPS2 CTSA CTSZ CTTN CTTNBP2 CTU1 CUL4A CUL7 CUL9 CWC22 CXCL1 CXCL10 CXCL2 CXCL3 CXCL5 CXCL6 CXCL8 CXorf66 CYC1 CYLD CYP11B1 CYP11B2 CYP24A1 CYP2D6 CYP2J2 CYP2W1 CYP39A1 CYP4B1 CYP7B1 CYRIB CYTH3 DAAM2 DAB1 DAGLB DCAF12L1 DCAF12L2 DCAF13 DCAF4L2 DCSTAMP DDHD2 DDX27 DDX3Y DDX53 DECR1 DEFA4 DEFA5 DEFA6 DEFB1 DEFB113 DEFB114 DEFB115 DEFB116 DEFB118 DEFB119 DEFB121 DEFB123 DEFB124 DENND3 DEPTOR DERL1 DERL3 DGAT1 DGKH DHRS7B DHX35 DIAPH3 DIDO1 DIP2C DIS3 DKC1 DKK4 DLEU7 DLGAP2 DLGAP4 DLK2 DMAP1 DNAAF11 DNAAF5 DNAAF6 DNAH8 DNAJA2 DNAJC15 DNAJC2 DNAJC3 DNAJC5 DNAJC5B DNASE1L1 DNASE1L2 DNMT3B DNPH1 DNTTIP1 DOK3 DOK5 DPH2 DPM1 DPY19L4 DPYS DRC5 DRD4 DSCC1 DSN1 DST DSTN DUSP15 DUSP21 DUSP26 DUSP9 DYNLRB1 DYRK4 DZANK1 E2F1 E2F5 E4F1 EBAG9 EBNA1BP2 EDEM2 EDN2 EDN3 EDNRA EEF1A2 EEF1AKMT1 EEF1D EFCAB10 EFCAB8 EFNA2 EFR3A EGFR EIF1AY EIF2S3 EIF3B EIF3E EIF3H EIF4EBP1 ELAC1 ELF1 ELF4 ELK1 ELMO2 ELOC ELOVL1 EMB EMC2 EMD EME2 EMILIN3 EN2 ENC1 ENOSF1 ENOX1 ENPP2 ENPP4 ENPP5 ENTPD4 ENTPD6 ENY2 EPB41L1 EPG5 EPGN EPHB3 EPN2 EPPIN EPSTI1 ERBB2 ERCC5 EREG ERGIC3 ERI1 ERI3 ERICH1 ERICH6B ERLIN2 ESD ESF1 ESX1 EVX1 EXO5 EXOSC4 EXOSC8 EXT1 EYA1 EYA2 F7 F8 F9 FAAP100 FABP12 FABP4 FABP9 FADD FAIM FAM110A FAM124A FAM135B FAM209A FAM209B FAM20A FAM20C FAM216B FAM217B FAM220A FAM3A FAM3C FAM47A FAM47B FAM50A FAM53A FAM91A1 FAS FASTKD4 FATE1 FBXL16 FBXL18 FBXL19 FBXL20 FBXL3 FBXL6 FBXO25 FBXO32 FBXO43 FBXO46 FBXO47 FBXO8 FER1L6 FERD3L FERRY3 FEZF1 FGF13 FGF19 FGF22 FGF23 FGF3 FGF4 FGF6 FGFR1 FGFR3 FGGY FHL1 FITM2 FKBP8 FLNA FLRT3 FLT1 FLT3 FLYWCH2 FMN2 FMR1 FMR1NB FNDC11 FNDC3A FNTA FOXA1 FOXA2 FOXG1 FOXH1 FOXJ3 FOXK1 FOXL2 FOXN1 FOXO6 FOXP2 FOXP4 FOXQ1 FOXS1 FREM2 FREM3 FRS3 FSCN1 FSCN2 FUNDC2 FZD10 FZD6 G3BP2 G6PD GAB1 GAB3 GABRA3 GABRE GALNT7 GALNT8 GAS6 GATA5 GBE1 GCK GCNT7 GDAP1 GDAP1L1 GDF5 GDF6 GDI1 GEM GFM2 GFRA4 GFRAL GFUS GGACT GGH GGT1 GGT5 GGT7 GHR GHRH GHRHR GID8 GINS1 GINS4 GIT1 GJA3 GJB1 GJB2 GJB6 GJD3 GLO1 GLP1R GLRA3 GLYATL3 GMEB2 GML GNA12 GNAS GNAZ GNMT GOLGA7B GOT1 GOT1L1 GPAA1 GPALPP1 GPC3 GPER1 GPKOW GPR101 GPR12 GPR146 GPR173 GPR18 GPR180 GPR183 GPR20 GPR22 GPR25 GPR34 GPR50 GPR82 GPT GPT2 GPX7 GRB7 GREM2 GRHL2 GRID2IP GRINA GRK1 GRSF1 GRTP1 GSDMA GSDMB GSDMC GSDMD GSS GSTM1 GSX1 GTF2F2 GTF3A GTPBP2 GTPBP4 GTSF1L GUCA1A GUCA1B GUCA2A GUCD1 GYPA GYPE GZF1 H2BW2 H3C13 HAND2 HAS2 HAUS7 HBM HBQ1 HCFC1 HCK HDIP1 HEATR3 HELZ2 HEXB HEY1 HGS HGSNAT HHIP HHLA1 HIC2 HIVEP3 HLA-DRB5 HM13 HMG20A HMGB2 HMGCR HMGCS1 HNF4A HNF4G HOOK1 HOOK3 HOXA1 HOXA11 HOXA13 HOXA3 HOXA4 HOXA5 HOXA6 HOXA7 HOXA9 HOXC4 HOXC5 HOXC6 HOXD10 HPGD HRAS HRH3 HS3ST3A1 HS3ST6 HS6ST2 HSF1 HSP90AB1 HSPB6 HSPH1 HTATSF1 HTRA4 HYI ID1 IDH3G IDI1 IDI2 IDO1 IDO2 IDS IER2 IER5L IFIT1 IFIT1B IFIT2 IFIT3 IFIT5 IFT52 IFT74 IFT88 IGFBP4 IGHMBP2 IGLL1 IKBKB IKZF3 IL15 IL17D IL17F IL5RA IL7 IMPA1 ING1 ING3 INPP4B INPP5K INSM1 INTS1 INTS15 INTS6 INTS6L INTS8 IPO13 IPO5 IQCE IQSEC1 IRAK1 IRF2 IRS2 ISL1 ITCH ITFG1 JADE1 JPH1 JPH2 JUN JUND KAT14 KAT6A KATNAL1 KBTBD11 KBTBD8 KCNA1 KCNA5 KCNA6 KCNB1 KCNB2 KCND2 KCNG1 KCNJ12 KCNJ9 KCNK12 KCNK15 KCNK16 KCNK17 KCNK5 KCNK9 KCNQ2 KCNQ3 KCNQ4 KCNRG KCNS1 KCNS2 KCNV1 KCTD12 KCTD4 KDM4A KDM5D KHDRBS3 KIAA1755 KIF16B KIF3B KIF6 KIFC2 KIR2DL4 KIR3DL1 KIZ KLC4 KLF10 KLHDC3 KLHL15 KLHL22 KLHL26 KLHL38 KPNA3 KREMEN2 KRIT1 KRT10 KRT12 KRT20 KRT222 KRT23 KRT24 KRT25 KRT26 KRT27 KRT28 KRT31 KRT33A KRT33B KRT34 KRT39 KRT40 KRTAP1-1 KRTAP1-3 KRTAP1-5 KRTAP16-1 KRTAP17-1 KRTAP2-3 KRTAP29-1 KRTAP4-1 KRTAP4-11 KRTAP4-12 KRTAP4-3 KRTAP4-4 KRTAP4-5 KRTAP4-6 KRTAP4-8 KRTAP4-9 KRTAP9-3 KRTAP9-7 KRTAP9-9 L1CAM L3MBTL1 LACC1 LACTB2 LAGE3 LAMA5 LAMP1 LAPTM4B LAPTM5 LARP1B LARP4B LASP1 LATS2 LBP LDLRAD4 LDOC1 LETM1 LETM2 LFNG LGALS3BP LGSN LIG4 LIME1 LIPA LIPF LIPJ LIPK LIPM LIPN LKAAEAR1 LMBRD2 LMO7 LMTK1 LNX2 LOC124900286 LONP2 LPAR6 LPIN3 LRATD2 LRFN2 LRRC14 LRRC19 LRRC26 LRRC3C LRRC63 LRRC69 LRRC73 LRRC74B LRRC75B LRRC8E LRRCC1 LRTM3 LSM1 LSM14B LSM6 LSM8 LTO1 LY6D LY6E LY6H LY6K LY96 LYNX1 LYPD2 LYPLA1 LYZL1 LZTR1 LZTS3 MAD1L1 MAD2L1BP MAF1 MAFA MAFB MAFG MAFK MAGEA1 MAGEA10 MAGEA11 MAGEA12 MAGEA3 MAGEA4 MAGEA6 MAGEA8 MAGEB5 MAGEB6 MAGEC1 MAGEC2 MAGEC3 MAL2 MAMLD1 MANBAL MAP1LC3A MAP2K3 MAP2K4 MAP2K7 MAP3K15 MAP7D2 MAP7D3 MAPK15 MAPRE1 MATN1 MATN4 MBD3L2B MBLAC1 MBNL2 MBTPS2 MC2R MC3R MC5R MCF2 MCM3 MCMDC2 MCPH1 MDFI MDFIC ME2 MEA1 MECP2 MED1 MED20 MED24 MED30 MED8 MEP1A MET MEX3C MEX3D MFHAS1 MGAT1 MGME1 MICALL2 MICU2 MIEN1 MIMS1 MIMS2 MINDY4 MIPEP MIPOL1 MKRN2 MLNR MMAA MMD2 MMGT1 MMP11 MMP16 MMP24 MMP24OS MMP9 MMUT MOCS1 MOCS3 MOSPD1 MPHOSPH8 MPP1 MPP7 MRGBP MRGPRD MRGPRF MRI1 MRM2 MRO MROH1 MROH6 MROH8 MRPL13 MRPL14 MRPL15 MRPL2 MRPL21 MRPL57 MRPS10 MRPS18A MRPS28 MRPS31 MSC MSL1 MSRA MT1E MTBP MTCL2 MTCP1 MTERF3 MTG2 MTHFD2L MTIF3 MTM1 MTMR1 MTMR6 MTRF1 MTSS1 MUC17 MXD3 MYADML2 MYBL1 MYBL2 MYC MYCBP2 MYEOV MYH1 MYH13 MYH7B MYH8 MYL9 MYLK2 MYLK3 MYO16 MYO1C MYOCD MYOM2 MYPOP MYSM1 MYT1 MZT1 N4BP1 N4BP2L1 NAA10 NAA16 NAA20 NAAA NACC1 NALCN NAMPT NANOS1 NANP NAPB NAPRT NAXD NBN NCALD NCBP2L NCOA2 NCOA3 NCOA5 NCOA6 NCR2 NDRG1 NDRG3 NDUFA1 NDUFA9 NDUFAF6 NDUFB9 NECAB1 NECAB3 NEK3 NEK5 NELFCD NETO2 NEURL2 NEUROD2 NFATC2 NFIA NFKBIE NFYA NFYC NHLRC3 NHS NIM1K NINL NIPAL2 NKAIN4 NKD1 NKX2-2 NKX2-3 NKX2-4 NKX6-2 NKX6-3 NLGN4Y NNAT NNT NOAZFP NOD2 NOG NOL4L NOTUM NPB NPBWR2 NPW NR1D1 NRBP2 NRTN NSD3 NSDHL NSMCE2 NTAQ1 NTSR1 NUDCD1 NUDT1 NUP58 NUPR2 NXT1 NYX OARD1 OBI1 OCSTAMP ODAPH ODF1 OGFR OMA1 OPLAH OPN5 OPRL1 OR4C11 OR4P4 OR4S2 OR51A2 OR5P2 ORC1 ORC6 ORMDL3 OSBPL2 OSER1 OSGIN2 OSR2 OTOR OTUD4 OTUD6A OTUD6B OVOL2 OXR1 P2RX6 P4HB PABIR2 PABIR3 PABPC1 PABPC1L PAG1 PAGE3 PAIP1 PAN3 PANK1 PAPSS2 PAQR8 PARD6B PARM1 PARP10 PARP11 PARP4 PARP8 PASD1 PAX1 PCCA PCDH17 PCDH8 PCDHA8 PCIF1 PCK1 PCMTD1 PCMTD2 PCSK1N PCSK2 PCYT1B PCYT2 PDE6G PDE7A PDGFA PDHA1 PDK3 PDP1 PDRG1 PDS5B PDX1 PDZD4 PEAK1 PEDS1-UBE2V1 PEX2 PEX39 PEX6 PF4 PF4V1 PFDN4 PFN3 PGAM2 PGAP3 PGAP6 PGC PGK2 PGP PGRMC1 PGRMC2 PHACTR3 PHEX PHF11 PHF20 PHF20L1 PHF3 PHF6 PHKA2 PHKB PHLDA2 PHTF2 PI15 PI3 PIBF1 PIGS PIGT PIGU PIK3CA PIK3CB PIP PIP4P2 PITPNA PKHD1L1 PKIA PKIG PKP3 PLA2G7 PLAA PLAC1 PLAGL2 PLCG1 PLEC PLEKHA2 PLPBP PLPP5 PLPPR3 PLTP PLXDC1 PLXNA3 PLXNB3 PMEPA1 PMP2 PMS1 PNCK PNMA3 PNMA5 PNMT PNPLA4 POFUT1 POLA1 POLB POLH POLK POLM POLR1C POLR1D POLR2K POLR3F POLR3G POM121L12 POMK POMP POP1 PORCN POSTN POTEA POU3F1 POU4F1 POU4F2 PPBP PPDPF PPEF1 PPEF2 PPFIA1 PPIL2 PPM1F PPP1R16A PPP1R16B PPP1R1B PPP1R27 PPP1R3B PPP1R3D PPP1R42 PPP2R5D PQBP1 PRAP1 PRDM14 PRDX4 PRELID3A PRELID3B PREX1 PREX2 PRICKLE2 PRKAR1A PRKAR1B PRMT8 PRMT9 PROCA1 PROCR PROSER1 PRPF6 PRPH2 PRR15 PRR18 PRR23A PRR23B PRR7 PRRG3 PRSS33 PRSS55 PSCA PSIP1 PSMA7 PSMD3 PSMD6 PSMG2 PSMG3 PSPC1 PSTPIP1 PTBP2 PTCHD1 PTCRA PTDSS1 PTEN PTGIS PTK6 PTK7 PTP4A1 PTP4A3 PTPN1 PTPN2 PTPRD PTPRF PTPRT PTPRZ1 PUF60 PURA PURB PXMP4 PYCR1 PYCR3 PYGB QPRT R3HCC1L R3HDML RAB11FIP1 RAB20 RAB22A RAB23 RAB2A RAB36 RAB39B RAB5IF RAD21 RAD51AP1 RAD54B RADIL RAE1 RAF1 RAI2 RALGAPA2 RALGAPB RALY RALYL RAMP3 RAPGEFL1 RARA RASL11A RB1 RB1CC1 RBBP7 RBBP8NL RBIS RBL1 RBM10 RBM12B RBM26 RBM3 RBM38 RBM39 RBPJL RCAN2 RDH10 RECQL4 REM1 RENBP REPS2 RGL4 RGS19 RGS22 RHAG RHD RHEB RHPN1 RIDA RIIAD1 RIMKLA RIMS2 RIMS4 RINT1 RIOK3 RIPK2 RIPOR3 RMC1 RMDN1 RNASEH2B RNF112 RNF113B RNF114 RNF139 RNF150 RNF17 RNF170 RNF19A RNF220 RNF6 RNH1 RNLS RNMT ROBO2 ROMO1 RP1 RP1L1 RPL10 RPL15 RPL19 RPL21 RPL23 RPL30 RPL39 RPL7 RPL7L1 RPL8 RPN2 RPRD1B RPRML RPS20 RPS21 RPS4Y1 RPS6KA3 RRBP1 RRM2B RRP36 RRS1 RS1 RSPH14 RSPH9 RSPO2 RTF2 RTL8A RTL8B RUNX2 RXFP2 S100G S1PR5 SACK1A SACK1C SACK1D SACK1H SACS SAGE1 SALL1 SALL4 SAMD10 SAMD12 SAMD9 SAMHD1 SAP30 SARM1 SASH3 SAT1 SATL1 SAYSD1 SBSPON SCAND1 SCEL SCLT1 SCMH1 SCML1 SCML2 SCP2D1 SCRG1 SCRIB SCRT2 SDAD1 SDC2 SDC3 SDC4 SDCBP SDF2L1 SDR16C5 SEC23B SEC61G SEH1L SEMA3C SEMG1 SEMG2 SEPTIN14 SERINC3 SERP2 SETDB2 SEZ6L2 SFRP1 SGCG SGK2 SGK3 SGO2 SGSM1 SH3KBP1 SHANK2 SHARPIN SHCBP1 SHISA2 SHISA6 SIAH1 SIGLEC15 SIRT7 SIX3 SLA SLA2 SLC10A3 SLC10A7 SLC12A5 SLC13A2 SLC13A3 SLC14A1 SLC14A2 SLC16A12 SLC17A9 SLC20A2 SLC22A7 SLC25A10 SLC25A26 SLC25A27 SLC25A30 SLC25A32 SLC25A37 SLC26A4 SLC26A7 SLC29A1 SLC29A4 SLC2A10 SLC2A11 SLC2A4RG SLC30A8 SLC32A1 SLC33A2 SLC35B2 SLC35D3 SLC35D4 SLC35H1 SLC38A10 SLC39A4 SLC45A4 SLC46A1 SLC46A3 SLC52A2 SLC7A13 SLC7A4 SLC9A6 SLC9A8 SLC9C2 SLCO4A1 SLITRK2 SLITRK4 SLITRK6 SLPI SLURP1 SMAD1 SMAD3 SMAD4 SMARCA1 SMARCA4 SMARCA5 SMARCE1 SMIM10 SMIM19 SMIM9 SMPX SNAI1 SNRPB2 SNRPD3 SNTA1 SNTB1 SNTG1 SNTN SNX16 SNX20 SNX21 SNX31 SNX5 SNX8 SOHLH2 SOWAHD SOX1 SOX12 SOX17 SOX18 SOX21 SOX3 SOX7 SOX8 SP8 SPAG1 SPAG4 SPANXN1 SPANXN3 SPANXN4 SPART SPATA2 SPATA25 SPATC1 SPECC1 SPIN3 SPINT3 SPINT4 SPIRE1 SPO11 SPSB3 SQLE SRC SRF SRFBP1 SRMS SRPK3 SRSF6 SRY SS18L1 SSC4D SSR4 SST SSTR4 SSTR5 ST18 ST3GAL1 ST3GAL3 ST7 STAC2 STAG2 STAMBPL1 STAR STARD3 STAU1 STAU2 STK4 STMN2 STMN3 STX10 STX16 SUB1 SUCLA2 SUCLG2 SUGT1 SULF1 SULF2 SUN5 SUPT20H SUPT3H SUPT4H1 SUSD2 SVBP SYAP1 SYBU SYCP2 SYNDIG1 SYNPR SYS1 SZT2 TACC1 TACC3 TACSTD2 TAF2 TAF4 TAF8 TAF9B TAFA1 TAFAZZIN TATDN1 TBC1D25 TBC1D26 TBC1D31 TBCC TBL1Y TCAP TCEA1 TCEA2 TCEAL5 TCEAL7 TCEAL9 TCFL5 TCIM TDRD3 TDRD6 TDRP TEAD4 TEKT3 TENT4B TES TEX26 TEX29 TEX30 TFAP2B TFAP2C TFAP2D TFEB TFEC TG TGDS TGIF2 TGIF2LY TGM2 TGS1 THAP1 THAP5 THAP7 THBD THEM6 THOC1 THOC2 THOC7 THRA THRSP THSD1 TIGAR TIGD5 TIMP1 TJAP1 TKTL1 TLDC2 TM2D1 TM2D2 TM9SF2 TM9SF4 TMEM11 TMEM129 TMEM151B TMEM184A TMEM184C TMEM187 TMEM267 TMEM40 TMEM47 TMEM53 TMEM63B TMEM64 TMEM65 TMEM67 TMEM68 TMEM71 TMEM74 TMF1 TMSB4X TMSB4Y TNFRSF11B TNFRSF19 TNFRSF21 TNFSF11 TNKS TNNC2 TNRC18 TNS4 TOMM34 TOMM6 TONSL TOP1 TOP1MT TOP2A TOP3B TOR4A TOX2 TOX3 TP53I13 TP53INP2 TP53RK TP53TG5 TPCN2 TPD52 TPD52L2 TPP2 TPX2 TRAM1 TRAPPC9 TREM1 TREM2 TREML1 TREML2 TREML4 TRERF1 TREX2 TRIB1 TRIM13 TRIM16 TRIM27 TRIM55 TRIM56 TRIQK TRIR TRMT6 TRPA1 TRPC4 TRPC4AP TRPS1 TSHZ2 TSNARE1 TSPAN10 TSPAN12 TSPAN3 TSPAN6 TSPAN9 TSPO2 TSPOAP1 TSPYL5 TSSK6 TTBK1 TTC29 TTI1 TTLL9 TTPA TTPAL TTYH3 TUBA1B TUBA3C TUBB1 TUBGCP3 TULP3 TVP23C TWIST1 TXLNG TXNDC2 TYMS TYW2 UBA1 UBA3 UBE2A UBE2C UBE2V2 UBE2W UBL3 UBL4A UBQLN2 UBR2 UBR5 UBXN2B UCHL3 UCKL1 UGGT2 UGT2B17 ULK2 UNC119 UNC5CL UNCX UNKL UQCC1 UQCRB URAD USO1 USP11 USP12 USP14 USP22 USP38 USP42 USP49 USP9Y USPL1 UTP23 UTY VAPA VAPB VBP1 VCPIP1 VDAC3 VEGFA VGF VGLL1 VIRMA VMA21 VPREB1 VPREB3 VPS13B VPS28 VPS35 VPS36 VSTM2A VSTM2L VSX1 VWA8 VXN WASF3 WASHC5 WBP4 WDR13 WDR37 WDR97 WFDC10A WFDC10B WFDC11 WFDC12 WFDC13 WFDC2 WFDC3 WFDC5 WFDC8 WFDC9 WFIKKN1 WIPF2 WIPI2 WNT16 WNT2 WWP1 XIAP XKR9 XPO4 XPO5 XRN2 YDJC YES1 YIPF3 YJU2B YTHDF1 YWHAB ZAN ZBP1 ZBTB10 ZBTB26 ZBTB35 ZBTB46 ZC2HC1A ZC3H13 ZC3H3 ZCCHC13 ZDHHC20 ZFAND1 ZFAND2A ZFAT ZFHX4 ZFP41 ZFP64 ZFP92 ZFPM2 ZFTRAF1 ZFX ZFY ZFYVE26 ZGPAT ZHX1 ZHX2 ZHX3 ZIC2 ZIC3 ZIC5 ZMAT1 ZMIZ2 ZMYM2 ZMYM5 ZMYND12 ZMYND8 ZNF16 ZNF18 ZNF182 ZNF185 ZNF205 ZNF217 ZNF248 ZNF250 ZNF251 ZNF275 ZNF280C ZNF286A ZNF311 ZNF318 ZNF334 ZNF335 ZNF337 ZNF34 ZNF341 ZNF423 ZNF449 ZNF511 ZNF512B ZNF517 ZNF519 ZNF572 ZNF579 ZNF596 ZNF598 ZNF623 ZNF668 ZNF684 ZNF691 ZNF696 ZNF7 ZNF703 ZNF704 ZNF706 ZNF707 ZNF75D ZNF775 ZNF827 ZNF831 ZNFX1 ZPBP2 ZSCAN10 ZSWIM1 ZSWIM3
